Paper: PMC9241446 (part 6 of 50)
Source: Rummagene, which extracts columns of genes from supplementary tables. Genes are given as human symbols even where the study used another organism, and not in the table's order.

Column: DataSheet_1.xlsx-Supplementary_file_1-Unnamed_14
Caption: R-packages limma (28) and clusterProfiler (29) respectively. The gene set libraries for GSEA ( **Supplementary File 1**)  Gene set library for GSEA  Click here for additional data file
Genes (2131): MITF, TUT1, EIF6, ABCB4, OGDH, POLA1, CLASP1, PRKAR1A, GCM2, DSEL, ACSL5, INTS7, PRKD2, VPS11, SLC7A7, PPARGC1A, GPR183, KCND2, HAS1, RGCC, HJV, GRIN3B, EXT1, FFAR3, HSPA2, PDP1, SELENON, MRPS18A, SULT2B1, POLR1C, SIRT1, RAI2, ADORA2B, CAV1, FSHR, SPTSSA, ABCG5, CHST4, CDKAL1, MYRF, LMX1A, GUK1, PDHB, PDPN, FPGS, SLC25A12, HMGCL, KIF5B, PSRC1, PHOX2A, HELB, NUDT21, PTPN9, EOGT, DNM2, HMGA1, EML2, SQLE, TBPL2, PPP2CA, TBX20, TIMM9, CYP8B1, NTF4, DLG5, PIK3CB, IRGM, SETMAR, TENM1, CNIH3, EXOSC5, SUPV3L1, PGM3, CDH13, GNG2, ABCE1, CRY1, TAS2R60, SORD, SCN8A, GAPT, GCK, ACTA1, GJA5, PI4K2A, SDCBP, RUFY3, CD1C, KLRK1, HCLS1, CENPQ, SLC25A32, DAB2IP, S100A8, ALDH3A2, SIRT2, RANGRF, PAG1, PAH, TRMO, HCN2, BMP8A, NPAP1, ZNF207, ESPL1, H2BW1, HSD17B10, IL2, ROBO2, SLC5A7, BPNT2, ADAMTS7, ACOT6, BNIP3, MYMX, SCX, ZNF639, HYAL1, PPP3CA, GPR143, TMX1, HEYL, THBD, PNPLA2, SLX1A, CDK5RAP2, UBASH3A, THRAP3, RINT1, LIPG, CNTF, LILRA2, GCAT, PEX11A, TRPC4AP, NRN1L, LMOD3, DDX39A, ACHE, LNPEP, ADRB3, MTMR6, RANBP9, HMGCR, DMAC2L, FTMT, FCGR1A, ID4, RNF185, ZFP36, MGARP, UBA52, SLA, G6PC2, CD8A, ZSCAN26, MAN2B2, NOD2, TET2, LGALS9, CNEP1R1, CD14, POLD1, IFNG, CD36, CDH12, CNOT1, CHMP2B, HMGCLL1, CLIP3, HOOK3, HSPA1B, JAML, DAB2, PLXNB1, SEC11A, RRP8, CHI3L1, CDAN1, EEF2KMT, CTSS, CRHBP, POLR1E, SCN5A, FES, DLL4, ZC3H8, STAC3, PLCB4, NF1, AWAT2, UHMK1, COL1A2, GTF2A1, ACIN1, UBE2S, PHIP, CD2BP2, ATG4A, RBL2, UBQLN1, LGALS3, ASS1, ATP7A, TLR3, GTF3C1, SLC25A16, AKR1B15, ANGPTL8, IRF7, AIM2, GAR1, FCN1, KCNQ1, DLST, ACTB, CCDC42, TLR2, CHST12, TNFSF8, HAX1, NR0B1, ATP6V0D1, CEL, APELA, OAS2, IL12B, GALK2, IL31RA, DEDD2, MTG2, PFKFB1, MALT1, ARF6, ANO6, PCDHB3, FGFR3, SOAT1, PSME1, GTF2F2, LAMP1, VPS41, COPS2, BIRC3, MOAP1, ATG16L1, PSMB9, PTPN22, DKC1, PTGS2, TICAM2, DARS2, SEC31B, FXYD3, WWP2, CLNK, MAPKAPK2, CYP26C1, RPA1, ST3GAL2, SYTL4, HRH3, TAAR1, CETP, RNF40, PRKN, MAP3K20, CMTR1, RAB35, EREG, SLC25A36, RPL23, SRGAP2C, MACROH2A1, RNF4, HTATSF1, GLRX, CNOT6, SNTA1, LRP4, TFAP4, CLYBL, ABHD17C, LILRB2, MAP3K7, SHC1, PCSK6, SLC2A6, GCSAM, SSTR5, FKBP1B, NLRP10, MTHFD1L, CPS1, ADSS1, MT1B, HMGB2, ULK1, TNNT3, SLC2A4, KCNJ13, PCSK9, ADCY6, RAB33A, GGT1, COL5A1, PRODH, POLR3F, SLC17A7, TLR6, NR3C1, DDB1, PKIB, OR56A5, OR5T1, FBXO7, FMR1, STRN, SEMA3F, WT1, IFT74, MAPK1, FABP3, AURKB, MLXIPL, TRIM32, SLC26A6, XRCC1, PKP2, GLB1, BMPR1A, ACOD1, IFI27, CHTOP, CNOT7, AIMP1, NOCT, ALG1, ACVR2B, RALY, EEF1D, CREB1, HAND1, DLL1, LEP, ATP5PO, IL5, EGR1, KHSRP, SPOUT1, TGFBR3, SELENOS, GHR, WNK3, POLR2A, ATXN2L, EPPK1, IL10RB, CXCL13, SIPA1L1, FADS2, FAS, KCNJ2, MTMR2, COL5A2, CD47, TRIM13, APOA1, MERTK, PRKAA2, ADM2, NPC2, GTPBP3, TAF1, PADI2, SPACA7, MAPK10, TBC1D23, CYP26B1, PFN2, CDK5, MYBPC1, GRB10, DHDH, MYL2, EXT2, ERCC3, GYG1, ACER1, ABI3, GGTLC1, EDNRB, MPPE1, SPRY1, IMMP1L, SMAD6, KCNF1, ASB4, GPAM, FDX1, PRKAA1, SPRY3, HS2ST1, PEX2, ZFP36L2, TADA2A, ALG11, SLC26A7, PBX1, VEGFA, ABHD12, ANP32E, SFRP5, TPR, RGS2, ADCYAP1, KLF4, IL18, BMP5, NLRP14, IPO7, EGFL7, DTX1, RELA, NOX1, KAT2A, RPSA, PYHIN1, EPHB3, NEIL1, SRSF4, CTSG, KRT16, CCND2, CENPF, CHMP2A, PIGG, BOK, VAV1, XDH, CNIH2, GHRL, PCSK5, BMX, UBXN6, RRAGC, SARM1, GSTA3, PROM1, DVL1, CYCS, CMKLR1, SCARB1, MMP9, HSD3B2, HSF4, CDC25C, SMC2, CDKN3, SLC9A1, CPEB1, SCAP, FGF19, CARD16, RAB17, GALNTL6, ITPKA, CCP110, NLRX1, MRPL22, RBP2, PC, CPEB2, ECHDC1, OBSL1, ABI2, PTGDR, RAN, PEX14, SCN2B, GMDS, CENPT, TBX3, HNRNPL, KRIT1, CYFIP2, ALDH8A1, WNK1, ZC3H12D, SENP2, ST3GAL6, SLC5A11, BTBD9, POLR3B, CUX2, RRAGB, CEP83, MYL6, CIAO2B, CXCL17, PSMC4, SIRT3, RHAG, POU5F1, INPP5K, IFNB1, ENPP2, NEDD4L, MTERF1, TBL3, TAOK3, MYF5, SLC9A6, NOS1AP, CHST2, TP53, RAB31, RNF126, APBA1, CYP19A1, AGO4, IL6, IL2RG, HHEX, NEU1, PSMD13, ZDHHC23, AFG3L2, ANK2, PDCD4, ASAP2, IFNE, LDLRAP1, IDI2, SEMA3C, EHMT2, BBS4, AKT1, RETN, RAPGEF3, B4GALT4, STX1B, CALY, F2RL3, RYBP, DEFB4A, ARTN, SLC22A13, ATG14, TMEM258, NDUFAF7, SLC31A1, MMP11, SULT1E1, POM121L12, RNF103, KMT2A, AMPD2, JMY, MAGOHB, MMP14, GDNF, INS-IGF2, CALR, DSG2, MET, LAX1, SOX4, MEOX2, DDB2, CD226, ZNF385A, CES2, CGN, HNRNPK, UBD, MYD88, FABP7, GATAD2B, IGF2BP3, TOLLIP, AKAP13, MSH2, UQCRC1, MFSD2A, VPS54, FAP, IGF1, KCNK4, NECTIN1, LRFN5, GSK3B, TICAM1, E2F8, EIF2D, TGFBR2, DTNBP1, MARCKS, MT1A, DDIT4, IL12A, NT5E, SNX3, ASPA, LATS1, STK39, PIWIL2, RAD51B, IL17D, RAB18, FER, NME2, CDK6, ADSS2, SMUG1, RAB32, SCIN, RB1CC1, EFHC1, APOA4, AP1G1, ATP5ME, F7, CLRN1, PET100, ASB9, DLG2, ATP4B, MAP1A, LARGE1, ID1, SIX4, MPI, FLOT1, RUNX2, TRIM11, CASP3, TFDP2, NDEL1, SEMA3A, EPHA1, AXL, DLG4, CHMP1A, TCAP, XPNPEP1, ARID1A, RICTOR, WDR12, BCAN, APC, NFS1, NSMF, SLC17A3, ADGRB1, EP300, IL12RB1, STAT5A, PDK3, CD9, DYNC1H1, PPARG, WHAMM, MYH11, SPATA13, PTGER4, GAPDHS, GCLM, TNIP3, ACAP2, NT5M, MAU2, P2RY10, ITPA, RAB27A, CRYAB, CD34, COPG1, YAP1, MCUR1, RAD51C, CLDN20, P3H1, NUTF2, AGO3, TRIM15, IRAK4, CXCL11, TULP3, CDC34, VTN, TCOF1, CXCL12, LGALS8, H3-4, IRF5, WBP11, PFDN2, CALM1, CDK14, TNIK, ARFIP1, NOD1, RSL1D1, CXCL8, ERBB2, APLNR, CUL4B, PNLIPRP2, CDK9, LLGL1, SLC22A9, CEP85, BCL2, IL1A, TRAFD1, CAPN1, LAMA4, MYL9, CLASP2, ETF1, B3GNT3, GSTA2, MAPKAPK5, RPA4, CSNK1D, CYRIB, SLC7A8, TAF9B, SCG2, COPS4, GABRA4, FZD10, DDX39B, PLA2G4D, MAD2L1, RAP2C, GFER, SPIDR, CATSPER4, NUDT16, CCL5, B4GALT5, SLC26A5, PDE12, PIK3C2A, PTPRD, REST, ASPG, GP6, DMD, TUBAL3, GOLGA8Q, B4GALT3, FGF13, BMPR1B, RPS27A, MGAT4B, MYCN, RFX6, LPCAT1, HOXA7, TLN1, INHBA, CD81, PDCL, SOX9, PPM1B, AURKC, CD44, SLC18A2, RIPK2, FLCN, TPM2, ACAP3, S1PR3, SYNDIG1, TBXT, CFC1, S100A13, LTF, TBXA2R, IL1B, CHMP3, PLCE1, GTPBP1, CENPH, ACVR2A, TRA2B, KLHL21, KLF9, RHOD, DISC1, DRD5, OTUB2, BPIFB1, PTPN7, BAX, IL6R, FUZ, CBLL1, MEX3D, APOH, CXCL10, PAOX, FKTN, FHIP1B, C3AR1, TYMS, GPHB5, RBCK1, GRIN2D, PIK3C3, APOD, BBS12, SUCLG1, SLC25A29, NTMT1, HBEGF, XRRA1, STMN1, AGT, SMPDL3A, RCC2, ADARB1, ATG12, APP, PSMA3, SERPINI1, PEX16, AGO2, HNRNPA1, KIF13A, PDE1B, ZW10, UPK3A, ID2, RPS6KB2, RUVBL2, MFNG, CD209, APOA2, CATSPER2, MTOR, CHMP4B, CYP39A1, NMI, LEMD2, CST3, PDE8B, TIMM44, PDSS2, LRP5, NEK2, ULBP1, PCDHB2, ATP1B2, TIMM50, ISG15, OR10V1, SERINC5, NDUFS8, PRSS2, TLR7, ACER2, SLX4, TTLL6, PUM3, RPS17, TPPP3, ADRA1D, APOE, CDK2, VNN1, CNOT11, SCCPDH, ROPN1L, IGSF22, GRSF1, ERCC4, DEGS1, EEF1E1, KCNJ15, RPL28, SLMAP, NDUFS6, HECW2, NRBP2, SCARF1, MAPK14, NEURL1, IFIH1, ADCY1, HSPA4, PSME2, TBX21, EID3, ALDH6A1, BICD2, GSTZ1, MIF, ZNF205, OPA1, PTEN, RNF207, PINK1, CDC37, UPF3A, TIPIN, CASS4, DRD4, MED24, KIN, AADAC, HIP1R, AVPR1B, RUFY1, AGRN, B4GALNT1, RRAGA, MYH14, RAET1G, SOX6, NRG1, IFITM1, RASA1, POU4F2, CEACAM5, H2BC12L, DAD1, UBE2G1, PPP1R16B, TRIB3, SLC30A2, MT1H, EFEMP1, SOX8, ANG, PSMC3, CDH2, CP, MAD1L1, NCOR2, ATP1B3, AGR2, CRIPTO, TMC8, PYM1, PDE3B, KDM4D, FUT4, BMP2, TEX19, CRYGD, MADD, MTFR2, TARS1, CHP2, MAIP1, ARHGEF2, DYNC1LI1, SLC25A31, APH1A, SLAMF6, GSAP, WDR91, ZC3H12A, ZFAND6, PUM2, ADCY5, HSPA8, PKP4, PTPN6, IFT80, P2RX5, EPHX2, UPP2, DAND5, RAB11FIP5, PDCD2, TRIM34, HGS, BMPR2, SNCAIP, VTI1B, RNF168, SLC26A8, TAF9, HLA-A, VIPR1, ACSF2, RNF220, CD2, LHX1, IL1RN, VAMP2, KDM7A, SKAP1, PLAU, DLG1, NUP155, UIMC1, RAB38, NKX3-1, NECAP1, PCDHB6, PANO1, SLC9A8, HSPG2, ELANE, MCC, TEK, PEX7, PLAUR, NDUFB11, CYP24A1, LCK, SULF2, DUS2, CCL19, ERI1, BMP8B, CDK7, VIPAS39, UCHL5, RAMP1, STK11, TGFBRAP1, KLHL15, SPINK14, NUPR2, MAPDA, ATP1B1, GALNT3, GUCY1A1, CERS2, ATP4A, TLR1, PROS1, HAS2, BCL9, GLUD1, RAB11B, FOXO3, GJC1, NCR3, NODAL, POMT1, PTPRE, HAT1, UGCG, RABGAP1L, ATP6V0A1, EPHA7, SYCE2, SHH, ADGRB3, TNIP1, KIF16B, RAB40A, NUP54, PLET1, EXOSC3, GABRG1, CDH3, KRT12, ATOH8, WDFY2, KLKB1, CNTN4, S100A7, MAP6D1, TAPBP, LRIT3, FNBP1L, XRN1, PANK2, MOS, RIMS1, EPHA4, RUNX3, ABCA12, FBLL1, HPSE, SLC35B4, MYO1D, FFAR2, EEF1A2, MTHFS, UBE2W, SLC12A2, DEPDC1B, GRIK5, COL3A1, TRAF6, MAP4, HACD3, BST2, OTULIN, MLYCD, FGA, BMP4, TGFB2, SLC1A1, MT-CO3, SDR16C5, SLC22A16, NR5A1, PRKAG2, BHMT, PIK3CA, APLN, PIP, PICALM, LAPTM4B, SYT11, POLD2, ABCD1, XCL2, SLC17A5, CALM3, DISP1, DAP, GAS1, FBN1, COL9A1, BACE2, RCAN3, PASK, ENPEP, SOX15, GLUL, CCND1, RPIA, GPER1, IRAK3, AIMP2, VPS35, LRSAM1, HTR2C, APOC1, SNCA, BHLHE41, DUSP7, GRHL3, CD247, ROR2, GGPS1, SELP, LPIN2, GABRA5, VIP, ERO1A, WAC, PSMD11, CNOT8, SLC39A14, NFKBIA, MYF6, CAMK1, SLC44A4, AGTR2, ESR1, JCAD, SLC30A1, MLPH, TOB1, CYP4F12, DCN, BRAF, SCN1A, RARA, PODXL2, KPTN, VAMP4, SYNJ1, SBNO2, CDC16, SRSF12, INPP5F, PAF1, LSS, MAPRE2, BIRC2, TYMP, DGKD, RAD18, RIPK1, MAP3K10, ALDOB, SLC10A2, CNTFR, LOXHD1, SLC9A7, C1QTNF12, PKM, SCRIB, GPX7, RAB29, PFN1, NRAS, PPID, TNFAIP3, GNL3L, ADAM9, MRM2, PRKG1, PLSCR1, RAMP3, USP17L2, MSX1, NUMA1, TRPV5, PGM2, MICU2, ACKR3, LAMTOR1, RHOQ, TRIM27, GPRC5A, SAA1, GAK, REEP4, CBARP, BLOC1S4, KCNE1, DEFB132, MT3, ZYX, BCL2L11, TRPV4, L1CAM, OTUD7B, NLRP12, SCN3B, FBXW2, ULK3, ISL1, AGMO, IFNK, PAX8, DROSHA, NHERF1, SCN7A, PHF19, ADRA1A, DNAAF6, PTGES, ADRA2C, LEO1, AHCYL1, FDXR, OR8G5, CDH1, TIMELESS, MTNR1B, RGS10, ADRB1, SDC1, RSPH9, PRXL2B, VIL1, CTH, NMRK2, ERBB4, CACNB3, ERLIN1, EXOSC2, DPY30, SLC4A11, PLA2G4B, PSMD12, PODXL, CYP26A1, TBC1D25, BLM, SPAG1, TARBP1, CTAGE4, PML, SEMA4D, COL7A1, TLR9, FASN, TMTC3, SRSF10, ENTPD8, SYT10, SATB1, RNF34, DCDC2, PEX6, KLHL20, ST3GAL5, SPN, SLC7A11, SNRNP200, INS, PPEF2, TAF6L, GHRH, OCSTAMP, STK17A, RAB25, CYP1A1, RAPGEF4, RAC1, REEP1, NUDT4, CDC7, SORL1, CHI3L2, CSPG5, STMN2, KIF9, TP73, PXDN, DCK, PABPN1, UBE3A, IRF3, DTL, CACNB2, CCR7, LHPP, TSPAN14, ZFPM1, ATF2, CYP4F8, CDK1, WDR33, CCL11, KIF2B, CRIPTO3, GUCY1B1, GET4, NXF1, GBP1, RAB7B, CCNG1, LOC102723475, SDHA, COL4A1, CDC42, STRIP1, S100A9, BMF, BRCC3, COX5B, EGFR, ATP6V0D2, PRPF3, NF2, DDX53, PAXX, EPHA3, CARD18, KIF5C, PRKCA, CYP2C8, RBX1, PECAM1, ACOT2, G3BP2, NUP210, POLR3G, CHST6, RNF139, AHI1, MYL1, RDH12, CHORDC1, GLA, RLN2, CIDEA, AMOTL2, HNRNPC, LOC102724971, ATF4, TSPO, COQ8A, PPIH, VAPB, GOLGA4, TAX1BP1, LIN28A, HAND2, SLC25A37, TMSB15B, ABCA7, SEMA4C, MRE11, MAFB, PSMC2, CAPZA3, MOCS1, SGK2, MORF4L2, GNL3, AXIN1, RBM22, INSL6, ADPRM, ADCY3, MSH5, ZFYVE16, LBP, FRMPD4, CDK10, VEGFB, DEFA4, FGF9, XPO5, CLN3, MACROH2A2, MT1F, CT45A9, HNRNPF, RIN1, MYH9, WNT4, MYC, CYP4A11, DACH1, TAP1, RAB5A, ZPR1, PARP14, TRIM37, UPP1, GTF3C3, NMU, SHTN1, RRAS, CHD1, POLR3D, ETFBKMT, TMEM67, RTN4RL2, SMC1A, PMS2, FGFR4, PHKG2, EPB42, NUP93, SFRP4, MYADM, FA2H, ABCG1, AZIN1, DIO2, B2M, DGKE, CSF1, MXRA5, NOX5, LAT2, CTTN, GLT6D1, BBS5, SNW1, MT1E, DUOX2, INSM1, MAPK13, SLC6A3, RYR3, CENPS, TBPL1, IKBKB, OR7A17, KCTD13, STS, ARHGAP31, TNIP2, TEC, AIDA, PAIP2B, RAB33B, B3GNT6, APOB, GLYAT, CYB5R4, LCE2C, DCHS1, NOP10, PDCL3, MAPKAPK3, KIF2A, JAK2, TMIGD3, CCNT2, SQSTM1, MYBBP1A, FGR, POLA2, NSDHL, C3, KIAA0753, MDFIC, DDX3X, PGAP1, LAMTOR3, CDC73, HRG, PNRC1, SLC26A4, OSR1, RIMBP2, FBP1, TMEM14A, METAP2, GDF6, FOXP1, PJA2, KAT2B, MDM2, RND2, PTPRB, TUBGCP6, GATA1, GALNT11, TBC1D7, RPS19, SAFB, SEMG2, PRKCQ, OR4C11, AAK1, NDUFS4, DDAH1, KDSR, F2RL2, ERN1, ZNF16, LRP1, SIK1, TRPM1, TACR1, ACAD10, PTTG2, AMTN, TNRC6A, GCHFR, PARVG, INTS6L, RIPOR2, ABLIM3, P2RX4, ALDH7A1, ERGIC2, PLA2G10, CLP1, RAP1B, GH1, NEK4, AZGP1, AVP, TBC1D20, CHMP4C, STRA6, ADTRP, PAFAH1B1, GTF2H5, WDR81, WNK4, ERLEC1, DRC2, HOGA1, LRRN2, SMARCA5, HAS3, RHOBTB3, FOLR2, NPAS4, ITGB3, ANO10, OTX2, OAS1, EXOC4, EPHA2, NUP98, TNFRSF1A, UCP1, CYP17A1, CDK4, INSRR, HLA-E, ITGA6, ARC, ORAI1, DRD2, SMG6, CDK16, IL17A, HECA, ADRA2A, GPR65, MTERF3, PTK7, PTPN5, PPP1R3C, TMEFF2, CDK13, GEMIN5, TECR, CRKL, SIRT4, ALOX12B, PPFIA1, WDR35, HINFP, RACK1, P2RX7, VAV3, NOXA1, SAMD4A, CAPN10, MYO3A, DKK3, CBLB, RHOG, DUOX1, VPS29, NEUROG1, DPY19L4, TENM4, DCLK2, CD40LG, RALB, DOT1L, CDC23, LPIN3, KCNMA1, ADAM8, UCHL3, SLC8A1, ESRP1, SRRM1, SHANK3, RFX2, GPAT2, TRIM26, ARHGEF6, CHMP4A, HES5, FSCN1, ELF2, ATP8B1, DRD1, WHR1, CYP27A1, IL3, UNC119, SFRP2, BAMBI, EHD2, TLR8, CERK, RPS6KB1, ACADL, RNF216, PDE4B, ASAH1, SLC27A2, IL6ST, WASHC1, BCL6B, ALDOC, HKDC1, TCN2, ERLIN2, CLEC4M, CLK2, BUB1B, SLU7, ADCY10, LIMS1, MAPK15, GUCY2D, CPEB3, PNPO, TBC1D10A, ARAF, TERT, IMPACT, SLC2A8, MTHFD1, ALDH4A1, THEM4, GLUD2, DDIT3, CCT5, NCF1, PDCD11, H4C1, ATG13, GPRC5B, SCO2, CD46, TEP1, NFE2L2, TP53I3, GBP2, AGTR1, ITGB1BP1, UCKL1, SLC25A33, FCGR2B, NPPA, EHHADH, CEACAM1, APOBR, MRAP, MAPK8IP2, PIGA, MPO, ADRB2, UBC, PLCB1, TFCP2, KCNG2, ADCY9, RET, MRRF, MMADHC, SOX18, RETREG1, PARVB, HADHA, CORO1C, CYP11B1, XCL1, LAS1L, HSPA1A, MYOC, GRIN2A, TNFSF4, RELN, SLC3A2, ATP6V1B1, CDK2AP1, ENG, PPP1R3E, PFN3, GALR2, SST, SOS1, TTC8, VGF, GAS6, SULT1A3, LETM1, PIPOX, COL2A1, BRSK2, RNF41, MUC6, TMEM178A, CD58, MAPK11, ADAM17, BHLHE40, CDA, HNRNPA2B1, POLR3H, TARDBP, PTPRC, PARP9, JAK3, UGT1A4, PYCARD, GPD1L, BUB1, PFKL, ACSL4, CENPK, LIG4, IL4, FKBP1A, CREB3, NIPBL, STX7, APOC3, SLC9A9, MVB12B, PCDHB7, SPTBN1, IL17F, PTGR1, STX1A, FDX2, HEY2, SERPINE1, PHOSPHO1, CNTN1, PSMC5, PPIB, CARM1, HRC, FGFR2, ASF1A, ACAT1, BCL2L1, FMOD, PDK4, MRPL23, PI4KB, TIAM1, HEY1, DMXL1, ADORA2A, GALNTL5, TRPV6, ERBB3, STXBP1, MIA2, PI4K2B, ATM, TRAF4, KARS1, PF4, POLL, TPCN2, CSHL1, RTEL1, ABL1, NBL1, IAPP, CYLD, RAD51, ABHD17A, SGO1, RPL11, SSX2, KIT, PDGFB, HUWE1, FGF23, TMIGD2, SLTM, NEDD4, FUT8, PPIA, SETX, PHPT1, SRSF6, POU4F1, AKR1C1, BMP6, TRPV1, TRAPPC10, NFKB1, RPA2, UROD, PIK3R1, PAEP, NLGN3, SCAMP5, NMUR1, TNFSF10, DKK4, CPEB4, PLCB3, OGT, ATP5PF, DEFA1, SPX, BAG6, LUC7L2, ABI1, WNT11, PLOD3, RAPGEF2, RAB36, GRIN2C, MRPS18B, UGGT2, OAS3, FKBP6, DCLRE1C, MRPL17, HYAL2, TAF7, EXPH5, FOXP3, COPS9, KIF14, RASD2, BCKDK, RFX3, RBMXL2, CHAF1B, TAF6, DIS3L2, ASCL1, MED13L, LLPH, PLAT, CASQ2, VCAN, TFR2, SCN4A, GRHL2, NHERF4, LSM10, CRLF1, RIMS4, TERF2, RAF1, LCP1, APTX, CD4, RHOB, BMP7, PYDC1, KCNN2, CDK2AP2, ATG7, ALCAM, GLI3, STAP1, FAAP20, MT1G, AGO1, ARV1, P4HA3, BEND2, KCNK1, SLAMF1, TTBK1, TLR10, SYT16, PRKACB, RNF141, WNT16, APOBEC3C, SLC10A4, MTCP1, CTAGE6, APOC2, THRB, LEF1, BCL3, PACSIN2, PER1, CSPG4, HPRT1, MYOM3, AKT3, CCM2, OR56A1, CACTIN, STBD1, ABCG2, MAPK12, ZFP64, OGN, SMARCAD1, ADAMTS18, HNRNPM, TCP1, PYDC2, MORC3, PLA2G2A, CALM2, PLA2G4A, POLR2G, SKI, RTN4, GPC1, MAPK3, ENPP6, RBBP4, CD109, ABCC4, RPP38, PAX2, UPRT, SIGIRR, SLCO1A2, PIGH, CHPT1, SMAD9, KIF4B, SOCS1, HOXA11, TRPM2, RAB7A, CAMK4, RPL10, SEC61G, MTMR9, TFCP2L1, EXOSC6, MKX, MIEF2, TCN1, HOXA9, SPIN1, NPLOC4, SOCS5, GPIHBP1, ERCC2, TRIM14, NMS, RPL5, TOM1L1, AKR1A1, CAMSAP3, TUBGCP5, HNRNPD, MEX3C, IKZF3, LTK, NKX2-5, CCSAP, IFNW1, POLK, ULK2, UTS2, PRKCZ, SOX11, TOMM7, HS3ST2, PLD4, ADAMTS12, PI4KA, GUCY2F, MYH6, KDR, SLC27A6, SNRPF, LGMN, MACROD1, ETNK1, HERPUD1, DLC1, EVI2B, BLOC1S5, COL1A1, COL9A3, RB1, ANGPTL3, TAOK2, ACE2, XPNPEP3, SCN4B, HCN4, BOLL, KANSL3, ANO8, DPEP1, PACSIN3, MAL, HAP1, CCNQ, S100A10, ASB1, SEMA4F, PSMC1, FTCD, PRKRA, NTF3, ADAMTS20, OSTF1, NOP53, MYOM1, TGFBR1, SOS2, TYK2, DAG1, TNF, SYNPO2L, UGT1A8, TNFRSF21, TIGIT, GOPC, OR56A4, CD1A, CYTH3, NUP62, GALNT16, DRD3, RPL26, PMVK, FTH1, CNOT2, SERPINA1, NPHP1, TMEM250, TH, DLD, UGT1A9, C1QTNF3, MYL3, NKX3-2, GATC, PLXNB3, AJUBA, MAVS, PTPA, LPAR6, SKIC8, MAPT, FADD, E2F7, DNMT3L, SULT1A2, PPIF, PRMT1, MYOD1, FEZ1, G6PC3, NRG4, XRN2, CSTF2, UBE2N, SAPCD2, POLE3, HNRNPU, PER2, IL23A, AQP1, PSMC6, WNT1, F2RL1, SFPQ, MCAT, CARS1, TLR4
